Paper: PMC9513190
Gene lists read by software from the paper's tables and supplementary files (Rummagene). Names were converted to human gene symbols, whatever the organism studied; row order is not kept.

Column: Table_1.xlsx-Supplementary_table_1-ID
Caption: Click here for additional data file
Genes (7): GP9, ITGA2B, ITGA2, GP1BA, CD109, GP1BB, ITGB3
